Paper: PMC7293510
Source: Rummagene, which extracts columns of genes from supplementary tables. Genes are given as human symbols even where the study used another organism, and not in the table's order.

Column: main.nxml--Case_number
Caption: disease, and from five diabetic individuals with diabetic retinopathy. Post-mortem intervals are indicated in **Table 1**  Demographic information and grading score for postmortem eyesACE2C1Corneal EndotheliumLimbusConjunctivaC2C3C4C5C6C7C8C9C10
Genes (9): ACE2, C12orf57, C2, C3, C4A, C5, C6, C7, C9
